Paper: PMC6352710 (part 9 of 14)
Source: Rummagene, which extracts columns of genes from supplementary tables. Genes are given as human symbols even where the study used another organism, and not in the table's order.

Column: mmc8.xlsx-Data_S7_Curated_geneset_list-Unnamed_64
Genes (220): DIABLO, UGT2B17, GRP, EEF1A1, RNF135, H4C3, CCNB1, ADCY6, PSEN2, S100A12, JAM2, BTRC, PTPN1, GCNT2, KCNS3, RPL41, SLC5A8, GNG7, CALM1, POLR2H, IFNA17, TSC2, BDKRB2, MAP2K1, ATP6V0B, CHPF2, TNXB, MAPK3, RPL32, POLR2E, MED18, RPL35A, GDF6, PRKAR2B, IFNA4, SLC39A6, H3C1, CCL24, UBA52, PIK3R3, PIK3R1, PPARG, GLS, CEP70, HLA-F, PRKACB, RBBP7, PLA2G2C, SPHK1, S1PR3, UBE2S, SORT1, ATP5PB, CEP135, PSMF1, PSME2, PSMD12, ASIP, ZNF114, NDUFB3, PIK3R2, RPTOR, PRKACG, OBSCN, UGT2B7, OR9G4, ASNS, RPL6, HLA-DQA2, HLA-C, RPLP1, B4GALT7, PSMD8, OR5P2, NLRP3, HLA-DRA, CYCS, HTR6, GJA1, PDPK1, CTNNB1, BUB1B, KCNK2, DEPDC1B, CALR, HSP90B1, KIF11, CCL25, AATF, PEX7, UPP1, PLBD1, LIG4, RPS6KA5, ARCN1, NUP107, TAF1, DEFB113, FEN1, MAN2A1, POLA1, SULT1A3, SLC13A1, HNRNPU, RNF7, PSMD6, PLA2G3, RAP1B, PSMD5, RAET1E, PRKAR1A, ANAPC5, FGF9, CD8A, TRAF6, PSMD9, CACNG2, GCKR, CYP4F11, EREG, CCNA2, C3, RPS6KA1, CLDN2, UQCRHL, TRPC7, PLCB4, IRAK3, UGT1A9, CYP4A11, SAA1, PIK3CD, NDUFS8, ST8SIA6, GNAT2, SSB, H4C4, PPID, PCOLCE, NCOR2, EIF4A3, GABRA3, NEURL1, GNG3, HSPA8, TUBA3C, RUVBL1, SOCS3, SLC7A2, UBE2D1, CSF1R, H3C6, PPP1R17, VASP, CAMK2B, RPS6KB2, PSMB8, CD44, ALDH3B1, IFNAR1, XPO1, WNT7A, PSMB10, PIK3CB, ATP6V1B2, GGT5, BRCA2, CACNG3, SCN2B, MAPK9, OR8I2, CAMKK1, RPL9, KIR2DL4, C1QA, HMGCL, PSMD2, ROCK2, POLR2J2, UBE2E1, BAIAP2, IL2RA, RELA, CDC42, ADRB3, ADCY3, OR7D2, GALR1, IFNK, MARCKS, PIK3CA, PSMA6, RHOA, PPP2CA, NFX1, PLXND1, HADHA, H3C11, CCNE1, UNC5D, F2, FGF8, HLA-DPB1, PRKAR1B, PSAT1, SOS2, MED26, PCBP1, PPP2R1B, HNRNPH2, PSMD11, RPL27, DYNC1H1, PSMC6, NTRK1, GNB1, KERA, MYL3, TGFB1, PPP2CB

Column: mmc8.xlsx-Data_S7_Curated_geneset_list-Unnamed_65
Genes (219): CLASP1, ARHGEF12, H3C11, HSD17B10, GNAZ, XDH, MAP2K1, CEP57, AGTR2, UQCR11, SRD5A2, PRKAR1A, TLN1, PIK3CA, ADCY7, SELL, SRGAP2, ITGA6, H2AC11, ORC3, H4C6, CDC23, RPL34, PDIA3, HLA-B, GNG4, ARHGAP15, MAPK10, HNRNPK, IFNAR2, PCBP2, MED27, SHC3, BCL2, BEX3, HLA-DRB1, CASP10, SHH, CDK1, HS6ST3, CD8B, SHC1, UBA52, PSMD9, UGT2B10, ST8SIA2, GCK, LAMA3, SLC30A8, ATP5F1A, PPP2CB, AP2A1, NDUFB4, VAV1, CDK6, RPL7, BMPR1A, HSPB1, EDN1, PSMA1, CYP3A43, PRKX, PPP2R5D, VCP, HTR7, PSMD10, CANX, FGF7, MIS12, PSMF1, GNB2, OR5P3, IFNA2, C1R, CTNNBL1, DHDH, GABRA4, RPL37, PRKACA, H2BC11, CD72, SLC14A1, DYNC1I2, TNNT2, POGLUT1, PIK3R2, ALDH3B2, RPL30, NTRK2, UGT2B15, AGPAT1, OR2D3, UBE2E1, GNG10, POLR2F, PTGIR, CSF3, TIRAP, PPP3CB, H3C8, PSMD6, PDE1C, SLC8A2, NOD2, DHX58, CYP7A1, HMGCR, MNAT1, POLR2I, PSMD1, HADHB, CCNA1, PIK3CB, NCF1, RFC2, PSMD3, PLA2G3, PSMB9, PTPN11, NECTIN4, B3GNT6, LPCAT1, CSGALNACT2, CAMK2D, DNER, RPL10, H3C4, ADCY2, ANAPC7, PLEC, PSMA7, SGPL1, CTNNA3, SCN4A, POLD1, PRKAR2A, OFD1, MAPK1, FUCA1, NDUFA12, IRF1, ITGB8, LEP, BIRC2, ZNF567, RPLP2, TBP, S100B, GNAI2, GPC4, MED9, PRKCA, DAG1, PRKAR1B, IFNA21, KIF22, RPS6KB1, PSMC1, BCAN, ARAF, CALM2, PIK3R3, ATP5F1E, OR56B4, RPS27A, PSMD7, H4C8, OPLAH, RAN, CCNG1, SDHD, GALNTL6, GRPR, GLUL, CDA, MET, RPS6KA1, PSMD13, PLG, POLR1D, ACSL5, CRKL, FGF23, BUB1, CAMKK2, CREB1, ARSI, MYH4, PSMD12, SYCP1, F2R, PPARD, PIK3CD, TAF4, PPP1R12A, PPP2R1A, ISG15, CEP164, SOS2, KCNK3, NUP58, ACTN2, ARF1, DEFB114, GNAI3, TGFB2, OR10H5, CD55, HLA-DQA1, LYN, KITLG, TRIB3, ASAH1, NDUFV2, CDC27, CLDN6, PTPN6, WNT7B, PLA2G2C

Column: mmc8.xlsx-Data_S7_Curated_geneset_list-Unnamed_66
Genes (213): CD19, MAPRE1, CALM3, S100B, GNG4, SDHA, CALML3, ANG, PDCD1, PLCG1, GNG11, KIR2DS1, CACNG3, HSP90B1, GNB3, EEF1B2, GJB7, CRKL, MED7, HLA-DQA2, POLR2G, F2RL2, PDE1A, PSMB1, BMPR1B, ARHGEF16, CKAP5, EDN2, PLA2G2D, IRS4, ANXA1, HLA-E, PLCG2, FGFR2, PLOD1, TGFBR2, H3C8, BACE1, PIK3R1, SOS1, AP4E1, PRKAR2B, PSMD6, MAP2K2, FGF6, CDC6, CAD, PRKCD, PRKACB, HLA-DRB3, CREB3L2, NCK2, BCL2L1, OR8U1, RPS6KB2, ARHGEF12, WNT8B, TGFB3, RPL37A, LMO7, CAMK2G, ATP6V1B1, SAA1, HNRNPK, CANX, PSME1, LAMB4, CENPQ, PSMD8, NDUFV3, NDST1, PSMF1, AP2A2, GCKR, PSMB10, UGT2B17, ATP6V1G2, TUBGCP6, CDC23, SEMA6C, POM121, PRKCG, TBK1, PRKACA, CYP3A43, GUCY1A2, SLC8A1, C1QC, SULT1C4, UBE2U, CERS5, PTPN6, CDC25A, MARCKS, NCOR1, CHUK, PSMD11, H3C12, CENPM, SAR1B, DAD1, IFNLR1, PNPLA3, H4C2, OXER1, RPL7A, SDHB, RPL27A, GSTO2, GABRA5, IFNB1, HMGCS1, CDK6, GNB1, HTR3C, PRKAR2A, POLD2, MYL2, GPC6, HAL, HEXA, ADCY1, PEX13, MAPK3, RPL39, DYRK1A, GNAI1, POLR2J, LAMA2, COG3, NT5M, CCNE1, CLDN22, NDUFB5, H3C3, KCNMB1, ADCY5, CDC16, CCND3, IAPP, CALML6, MED29, PARD6G, RPL35A, ZNF383, SNRPB, H4C12, ACTB, SSTR5, ACTN3, PSMD10, UBA52, LCP2, IKBKG, HNRNPL, OR4P4, RANBP1, IL6R, SULT1A4, PSMD2, B4GALT1, PIK3CD, RAF1, RPS2, SEMA3E, RPS6KA2, EIF3A, RPL11, MAPKAPK3, RHOJ, MAPK1, PKMYT1, SELP, MAP2K4, OR8I2, COX5A, CYSLTR1, RFC3, MIB1, GNG5, SCN5A, RNF138, PRELP, PRKAR1B, MYH7, FGD3, PSMC2, ASB11, TFAM, PSMA2, MYL9, HLA-DOA, GNAO1, IFNA6, OR2D2, UQCRQ, CDC40, ACSL1, TERF1, CAB39L, TLR4, YWHAE, PSMD13, ARSH, IRF2, PIK3CB, SLC16A1, ANAPC2, CYP4F12, PSMD4, DEFB115, TAF4B, CYP8B1

Column: mmc8.xlsx-Data_S7_Curated_geneset_list-Unnamed_67
Genes (212): PLOD2, TGFB1, PTTG2, CLDN5, PSMC3, MAP2K1, ARHGEF11, UGT2B10, CD34, RPS3, SLC25A11, PLD1, NUP37, MYL3, SSNA1, NINL, VAPB, UCK1, PRKACA, H2AC19, NELFCD, SPDYA, CCNB1, PSMB2, IDUA, GNGT1, GNAQ, SLC17A5, CDC16, PRKACG, NDUFB6, OR2D3, TAF5, ZNF100, GNG3, CDC42, H3C12, MAPKAPK3, PSMD6, NCBP1, F3, PRKCH, KCNN1, ACVRL1, HEXB, PSMD11, UBE2J1, PRKX, TAB1, BCL10, HCRT, ALG10, PARD6A, FBLIM1, SCD5, TNRC6C, PIK3R1, HNRNPU, PRKAR2B, MYO5A, ACSL3, CDK1, FYN, IFNG, UGT1A9, SDC3, TRA2A, APH1B, RPL38, DCTN4, IKBKG, PRKAR2A, RPS6KA3, SLC44A4, RPL12, SULT1B1, SLC26A3, RIPK1, GNG7, MYH6, TRIB3, HRAS, KIR2DL2, SLC18A1, HTR2C, GRB2, GGCT, SNRPD3, MAGT1, CHST11, CCND1, GAB1, IRS2, EIF3B, ASB5, AP2B1, KALRN, H4C5, POLR2H, PSMA3, EDN3, ITGA6, PARD6B, GNB2, CYP11A1, POLR2K, PSME1, ITGA2, RPL37, PEX12, HLA-DRB5, ST3GAL1, HMGCS2, SCN7A, HDC, MED20, CCNB3, PSMD12, UBE2Z, EEF1D, RHEB, SDHB, NOD2, PPP2R1A, MC1R, CALML3, PRKCG, OSBPL1A, SOCS2, PSMD9, PRKCA, FGF5, SRGAP2, IFNA7, STT3A, SEMA6B, WNT10B, CHST12, E2F1, OR4C16, POLE, RPL11, SDHC, PRKACB, PSME2, H3C10, HLA-DOB, PRKCE, LPCAT2, GNAZ, SHC1, PLCG1, NUP43, H3C6, NCOR2, SSTR4, MAPK3, DUT, TERF2, GNAI2, PAK5, DEFB116, STING1, GNB4, VAV1, PPP3CA, HLA-DQB1, TGFBR1, CFI, NAV2, CCDC6, SEC61A1, ARHGAP31, SPP1, MAPK9, PIK3CD, RPL28, PCF11, OR2C1, FGFR4, PDE1B, BIRC2, GABRA6, TBXAS1, INSL3, PRKAG3, NUP153, RPL8, BLOC1S3, GALNS, B3GAT1, PSMD3, PSMC1, ARAP3, H4C11, PSMD5, SLC8A3, ATP5F1A, BAD, DRD1, GNA14, LEFTY2, SHC2, CXCL12, ASAP3, IRF3, RANBP2, POLA1, PLCG2, OR52W1, ACLY, RFC4

Column: mmc8.xlsx-Data_S7_Curated_geneset_list-Unnamed_68
Genes (211): FGF3, GNGT2, AURKB, RFC5, PDPK1, PLCZ1, PSMB3, ACACB, PRKACG, CLDN1, ACSL4, OR56A4, SLC25A12, SLC39A1, IRF7, SRC, MAPK11, PRKCA, NT5C1A, DYNC2LI1, FARP2, APBB1, RPL13, F5, RORA, NMT1, ITGB8, RPL8, MAPK7, APOBEC1, PSMA4, PSMD12, MAPK10, H3C7, PPP3CB, ACP1, PTEN, MLST8, ASB6, NCOA4, TAF6, DYNLL1, ACAN, ADCYAP1R1, ITGA1, DCC, ATP6V1G3, RPS3A, SRGAP1, OR4C11, VAPA, ARHGEF1, PLA2G2E, THBS1, RIPK2, PINK1, PSMD13, E2F2, MAP2K2, MAP4K2, AP4M1, PAX6, SFN, CDK2, SLC26A2, ACOX1, OR1F1, OR2D2, NAT1, EHHADH, RPL9, SNRPE, SLC9A1, PLA2G2D, ASAP2, RANGAP1, H3C11, SCN8A, GNB3, GALNT18, GNG10, RPL29, PIK3R2, CD36, HDAC9, IL4, GNAI1, RAPGEF1, HTR2B, PPP2R1B, PLA2G12A, EDNRA, PLN, MAPK3, SHC1, RPL39, SHC2, GPC3, PCF11, CD40, PIK3CG, RPN1, PRKCG, NRXN2, H4C13, RAB6A, UBA7, POLR2I, NPSR1, HGD, ANAPC4, SLC8A2, MAP3K7, TNNT2, WFS1, KCNN2, RASGRF1, POLR3H, PRKAB2, HLA-A, IFNA1, ATP6V1C1, GNAI3, PLA2G2C, MITF, SF3B6, TLR9, PRKAR2B, IFNW1, CYP11B1, UBA52, KIR2DL3, ZBP1, TNPO1, TOP3A, PSME2, BUB3, APC, H4C3, ATF3, ATF4, GABRB1, STAB2, HYAL4, LMF1, PRKCB, PDE3A, IFNA8, PRKCD, ATP5F1B, FADD, GCLC, ITGA2, SNRNP200, HCRTR1, YES1, DNAH2, ACVR2B, EIF3C, CASP2, PIP5K1C, NDUFB7, RPS6, ALG2, UGT2B7, SDHC, SERPING1, SIRPG, RIPK1, EEF1G, RPL10A, PSMC2, PTDSS2, IL17RD, MET, DRD2, SLC18A2, RPS27A, CENPO, POLR2L, ZNF540, GNG4, DEFB119, PSMC4, PSMD10, FGFR3, FGF18, H3C2, PPIB, H3C10, POLE2, WNT11, MAP2K4, MYH9, WNT3A, PAK3, ANAPC11, PSMD4, FBXO17, ACTN1, PSMD7, PDE1B, IFNGR1, CDC6, CDK1, NFATC2, RPA1, HLA-F, M6PR, GSTO2, RPL37A

Column: mmc8.xlsx-Data_S7_Curated_geneset_list-Unnamed_69
Genes (212): ARHGEF2, TSHR, MAPK8, PSME4, CTSA, SHC1, ARRB1, PLA2G4F, ERCC6L, NPM1, OR1D2, CD2, OR56A1, GAL3ST1, PRKCD, POLR2J, TUBB8, FUT6, AZI2, SLC3A2, RPL10, H4C8, RAB11B, PIK3CG, GRIA1, TAP1, RXRA, RPS6KB1, RPS27A, E2F3, GNG10, ITGA6, H2AC19, UBE2D1, SLC8A1, PPP2CA, BSG, RPL31, B3GNT3, UBE2K, B4GALT4, PSMA5, ASB7, GNG11, ESPL1, GNRH1, EEF2, YWHAB, FGF4, S100A12, ACVR2A, SDCBP, EDNRB, CLDN12, HCRTR2, AGPAT2, GBP4, TNF, MYL2, CSGALNACT1, TSC2, KLRC4, PRKCG, PPM1A, CCNG2, SLC22A1, EIF3D, H4C1, DVL3, ILK, ATP5F1C, F7, TAX1BP1, CENPU, RPA2, TRIB3, LAMA2, RPL38, E2F1, CNOT2, IFNA10, PSAPL1, PSME1, OR52W1, PRKAB1, FBP2, UCKL1, PSMC3, B3GNT8, PARVA, NDUFB8, PSMD11, CAT, GNG5, PLCG1, HPD, PSMC5, PAPSS2, GNG3, GNS, PSMD13, ICAM1, RPL15, MAPK11, FGF2, KCNN3, H3C8, PSMD8, DRD3, ACSS1, TGFB3, PIK3R1, CAMK4, PRKCA, PLAT, WNT2B, HDAC1, CD40LG, CCNA2, RPL9, MAP2K6, FGFR1, PTTG1, TIMP1, UGT2B10, RAC2, NUDT14, SEMA3D, PSMD5, ACSL3, ATR, CALM3, PIK3CA, MAPK1, PIAS4, GABRB2, CCND1, CISH, PLA2G12A, PSMB4, FGF17, RPS4X, PLCG2, VHL, RHOA, COX7B, ADCY4, H4C14, TLR2, ITGA1, HDAC4, PIK3R3, MAP2K2, KRAS, MYH8, HLA-G, HSPA1L, RPA1, MLXIPL, TP53, GCLM, ATF4, FOS, PRKCE, LHB, XBP1, KIF4A, H3C2, ZNF92, CYP11B2, OR4S2, GLB1, PPP2R5A, CASP3, ATP5PF, UBTF, TAF9, GNAL, PTPN1, NUP43, RIPK2, SLC25A6, NCOR1, ACADL, SLCO4A1, IKBKG, SNRPF, PLA2G2D, PRKACB, ATP6V0C, ARHGAP20, UBE2D4, IFNGR2, SLC9A2, PEX14, PIK3R4, UGT2B4, RPL41, DCX, ITPK1, CDC42, MASP2, PRKAR1A, ABR, DEFB121, PI4KB, CPSF3, P3H2, TRAF6, PDE2A, CSF3R, SDHD

Column: mmc8.xlsx-Data_S7_Curated_geneset_list-Unnamed_70
Genes (201): PSMF1, FGF14, NCOR2, NUP43, EIF3F, UBE2E1, PRSS1, CXCR3, RPL39, PRKCQ, SPDL1, SLC8A3, CLDN16, BCR, TAP2, NUP85, TFDP1, OR10P1, GNRH2, PRKACG, FANCL, GNG12, GNGT1, CDC42, UBA1, NUP54, PSMD9, SP1, SLC9A3, SKP1, GAL3ST1, PIK3R1, CYCS, SNRPG, LHCGR, IDUA, MAPK3, E2F4, RPL36A, CD81, PCSK1, CYP4F2, RXFP4, ATG12, RPL11, PPP3CA, H4C4, PLA2G6, PLD1, H4C2, CALM3, H4C1, ZNF596, FOS, RPL13A, GBP5, ZNF143, MLST8, PLA2G12A, ENPP7, MAPKAPK5, OR10A4, ASB1, PSMC6, OR4C6, PRKAA2, AMY1A, ACVR1, POLR2K, GNAI2, ST3GAL6, ABL1, MAPKAP1, H3C12, RIPK1, RPS6KA5, PELI2, MAGOH, PSME2, TAF10, PSMB5, RPL32, PLCG1, PRKCE, GNG7, RHOA, TUBA8, THBD, CYP17A1, PARD3, MYH11, RPA2, EIF1AX, EIF4E3, NFYA, EDEM1, CCND3, ITGA2, IL7, KCNN4, COX7A1, ACADSB, NDUFB9, GABRB3, PSMD12, ZNF146, POLR3K, CCNA1, SH3GL2, SYK, AGXT, PRKAR1B, TGFB2, SPTLC2, JAK2, SH3BP2, PSMC4, PPP2R5B, OR56A4, CACNG5, GNB1, DLG1, RPS4Y1, ARPC2, RPA3, STRADA, TLN1, S100B, PDE1C, SLCO3A1, PRKCI, ASB8, PPP2CB, GRIK1, NLRX1, MAPK11, WNT9A, HLA-A, CSF2RA, ACSL4, B4GALT3, FGF1, DVL2, MAPK1, PAPSS1, F2, RAF1, CLDN10, PIK3CB, IFNA13, F8, LGMN, MAML1, DRD5, PRKCD, MYO6, NFATC1, MAT2B, HSPA1B, PLA2G2A, SORBS1, BCL2, RFNG, CNOT3, UGT2B17, GYG2, PSMD7, GNG8, PSMA6, NDUFA13, STRADB, CDK4, RPL17, GSK3A, CAMK2A, MAP3K7, CHST7, FKBP6, BAD, PTPN6, RAPGEF1, PREX1, POLR2J3, SLC22A3, OBSCN, GNG4, NUP88, CLASP1, ABCA2, ZBTB17, PLA2G2D, EPHB4, DEFB123, GRIA2, ANAPC10, SMARCD3, RAB11FIP5, UGT2B7, GMPS, APOA1, MUC21

Column: mmc8.xlsx-Data_S7_Curated_geneset_list-Unnamed_71
Genes (199): GSTO1, GNB2, UGT2B15, RPL7A, GSS, BMP4, ADSS1, IDS, MAPK8, POLR1A, POLR2L, CDH1, PLA2G10, HRAS, RPL12, PIK3R1, PPP2R1A, CLDN8, CYP19A1, PRDX1, RPLP0, NDUFB10, OR56A1, FYN, PLCG2, CSF3R, DSN1, HDAC2, ITGB3BP, CDC42, IFNA14, HLA-B, ARHGAP22, ARHGEF6, SSRP1, UGT2B4, UQCRHL, RBM22, ARSI, UBE2I, HPSE2, PSMD13, OR5D14, TGS1, OR10AD1, LAMC3, PRKCG, CCNB1, OR5B3, MAP2K1, RAP1A, H2BC12, CASK, IL9, SERPING1, IDO1, CALML6, CLDN23, MAP2K2, PDGFA, KCNQ1, HDAC1, PSME1, MGAT5, SLC29A1, THBS1, WNT9B, TAF11, CDC26, H4C6, ZNF169, PLG, GNGT2, RAC1, ATP5F1D, PAK2, GRB2, IRF1, CAMK2B, PSMB6, MAPKAPK2, LMAN1, FGF2, UBE2NL, MYL3, CYP7B1, E2F5, SLC22A2, H4C5, H3C10, MTERF1, GNG10, EIF2S1, AGT, PIK3R2, PPP2R5C, ADCY3, SLCO1B3, FGF17, GNRHR, PIK3CA, CPSF2, RBSN, RIPK2, PSMA7, EPHB6, PSMD6, STIM1, KIF2A, IRAK4, UBA52, PSMC5, F9, RPL34, CD37, INPP5E, GNG5, BID, RPS5, SAA1, GRIA3, RBX1, RPA3, H4C4, APOA2, CUL1, TDP1, INS, LINGO1, CISH, GNG12, UBE2L6, ZBTB17, IRF7, FCGR2C, MAPK9, SDHA, TRAF6, COX6B2, GABRG2, NFATC2, DEFB124, PRSS2, KIF15, LYN, RPL41, SLC2A4, DLG3, PRKAG2, PELI1, QRFP, GNG11, RASA1, PSMD1, PPP1CC, CYBA, PIK3CG, CACNG4, BTK, PSMD10, AMY1B, MAPK14, UST, RPS27A, PSMD8, PRKCSH, MC1R, PRKAA1, SREBF1, CXCR4, ITGA1, TSHB, NFYC, KL, ASB9, F2R, EIF3G, NFYB, NT5C1B, SLC9A5, ASB4, PRKAR2A, CHKB, POLD4, PRKCE, RPL18, MAPK13, CALR, CCL7, MNAT1, CDK1, SOS1, B4GALT2, CASP9, ITGB8, CNOT4, COX7A2, OCRL, WNT16

Column: mmc8.xlsx-Data_S7_Curated_geneset_list-Unnamed_72
Genes (192): ORC6, SLC44A5, PSMD6, IRF2, GDNF, MMP25, H4C6, PIK3CG, PRKDC, PLA2G12A, TP53, TMSB4X, VPS36, MTOR, GRIA4, RPS6KB2, CLDN6, HNRNPM, PSMB1, AKT1S1, GNRH1, GPR4, FZD5, ZWILCH, PIAS4, PSMD2, PARN, TLR1, NFATC1, PRKCG, CD14, PPP2R5D, PRKACA, DYNLL2, OR10A7, PIK3R2, CENPK, SEL1L, PSMC6, VPS28, SPTA1, IFNA16, GNG11, SEMA4D, PSMD11, LPL, GSTA1, RPL13, CLCF1, ATP5F1E, PRKAA1, PSME2, ZFP36L1, RPS6KA5, NDUFC1, SUPT4H1, OR5L1, H4C13, MAPK10, GNAI3, KCNQ2, GABRG3, H3C2, DNM1, MYH10, HLA-DRB1, PISD, THEM4, F2RL1, RIPK2, RPL35A, H2BC11, RAC1, GNPAT, PRKCD, ACTN2, MAP2K1, PTPRC, RPL36A, TRPC3, MADCAM1, PRKAR2B, ROCK2, SLC39A5, TUBB, RAP1B, PAPPA, GDA, RPL18A, SMC1A, SLC12A1, ZNF431, PDGFB, RB1, EIF2B1, HSPA2, COX4I2, TCF7L1, CDK1, H4C12, RPS26, GORASP1, SEC13, KIF3C, GNG13, H4C9, PRKAA2, MAPK1, CYP21A2, ATG5, POLR2A, CAMK2D, CCNH, RNF125, FGF16, STAT5A, CENPT, ACADM, ARSA, TAF12, ADA, HSP90AA1, NOD2, GNB3, MUC5AC, UBA52, INHA, MAP2K2, ACER2, AGTR1, SV2B, SREBF2, CCAR1, SYVN1, MAPK11, UBE2N, TLN1, CALM3, PTPN6, ATP5F1A, AMY1C, PDGFRA, MAPK12, LYN, HDAC2, ESAM, CDC14A, UGT2B17, PECR, OR7D2, SHC1, TNNT2, FGF19, ANAPC11, ATP6V0C, PPP1CC, GRIK2, CLDN8, MED24, HLA-C, GNB4, PSMB7, APP, COX6C, GNGT1, PSME1, CDH1, E2F5, CACNA1D, DPM1, RPS6, DAAM1, OR10P1, EIF3H, BGN, DEFB125, CDC20, TUBA4A, RPLP1, SLC22A4, POLR3B, PTPN5, ASB2, MC2R, PSMD9, IL7R, F10, GNG7, CD2, TGFB2, PIK3CB, ICAM1

Column: mmc8.xlsx-Data_S7_Curated_geneset_list-Unnamed_73
Genes (190): GNB4, RPS7, MAP2K7, AGAP1, CALR, UGT2B15, IL12RB1, CYP24A1, SMC3, MAPK3, RPS27, SH3GL2, CDC20, IL17B, CXCL8, CAMK2D, ATP5PB, TTN, MAPK13, TRPC6, CDCA8, KCNQ3, H2AC14, NDUFC2, NFYA, SDC2, TLR2, RPL15, NCBP1, PLA2G4A, ARHGEF11, BMP1, SLC16A1, CX3CL1, PTEN, DEFB118, STAT5B, GSTA2, RPL37, XAB2, ISG15, COXFA4L2, VAV3, DPM2, H4C11, PFKFB1, POLR2B, NELFCD, TNC, COX17, PSMD10, IRF3, MAPK1, ACTN4, PARN, ST3GAL3, PRG2, AIRE, OR56B4, MYL2, GRIK3, SLC36A1, IRF8, UBE2F, PIK3R1, MAP2K1, TRAF5, MAPKAPK2, GALC, KHSRP, PSMD3, PRKACB, SLC22A5, HLA-F, ACADS, NR4A1, HSP90AB1, AMY2A, CD3D, ARSH, ENTPD4, PARP4, CDC27, ADCY2, SDC1, VCAM1, RPLP2, SOS1, PSMD12, TUSC3, PTBP1, EIF2S3, E2F4, CHD8, FGF21, ARSB, H4C1, OR10AD1, GNRH2, PSMB2, GRIK1, SAR1B, GFRA1, HLA-DRB1, GNGT1, MC3R, ESPL1, TUBA4A, GNG10, SKA1, CDA, MACROH2A2, PPP1CB, H4C14, BMP2, SEMA4B, KIR2DS5, AGTR2, MLST8, DNM2, UBE2J1, H4C12, PIK3CG, ACSL1, MED12, SLC24A5, DEFB128, PSMB8, GNG3, PAG1, IL4, PPP2R5E, RPLP0, GABRR1, DGAT2, HSPA1A, SULT2A1, MKNK1, OR5D18, TAF13, COX7A2L, SLC12A2, TCF7L1, PIK3R3, FGF10, NECTIN2, RELA, XCR1, PLD2, MAP2K4, MAPK9, RAF1, EIF3I, PKMYT1, DSP, UBE2R2, EXOSC3, E2F3, SLC25A5, CLDN2, PLCG1, PRKCA, PSME2, HS6ST1, FAS, KIF5A, F11, ENTPD8, B9D2, SUPT5H, ORC3, HLA-DRA, HDAC3, BAD, FGD4, RAC2, MAPKAPK3, PRKAB1, SPTAN1, F2RL2, INHBA, CAMK2G, H3-4, PSMD1, RFC2, RPL19, CDK1, CDC23, CALCA, KIT

Column: mmc8.xlsx-Data_S7_Curated_geneset_list-Unnamed_74
Genes (182): F12, NCSTN, KLC2, ARHGEF17, HLA-G, RPS8, SPCS3, ANAPC10, SOCS2, SLC13A5, PSMD4, EIF3J, CALCB, VTN, HRAS, POLE2, RXFP2, OR5AS1, GSTA3, MAP2K1, PPP2CA, FOXO1, MED22, RAC3, FRAT1, RPS25, MCM10, SPTB, GNS, ACTG1, GABRR2, CDH1, PSMD13, MBTPS1, E2F5, PSMD2, ACADVL, DNM3, TRIB3, COL11A1, MAPKAPK2, PSMB3, POLR2C, RAD1, CD36, GRIA4, VPS28, INPPL1, PTEN, STS, CAMK2G, ASB15, AP2M1, SOS1, SQSTM1, MARCKSL1, APLNR, KIF5B, LDHD, ABCA3, PSMB9, TAF1, PAK2, CDC16, ZMAT2, H2AC6, CCNB2, H4C9, SDC4, MAPK1, H2BC12, ACVR1C, GRIK2, GNG11, REC8, SKP1, MAP2K3, ATP6V1H, FGF11, PSMD11, PKLR, COX5A, BTC, PRKCG, RPL21, RAC1, TLR4, CDC27, NDUFS1, ST6GALNAC1, CD3E, SOCS1, PRKCQ, IL12B, PARD3, H4C11, SLC12A4, ALG8, IKBKG, NFX1, OCRL, TNFAIP6, PAK1, GNRHR, RFC3, UBA52, CYP27A1, CGN, EXOSC3, H4C4, EXOSC1, TRAF3, TIMP1, ADCY1, RPL17, H4C6, POLA2, PIK3R1, RPN1, KCNS1, IRF4, ATP5F1B, RPL37A, OR13F1, RPSA, CXCL12, ADCY4, GNGT2, DES, UTS2R, IKBKE, GNG4, E2F2, SUGP1, ATP5MC1, TGFB1, PRKCD, GNPTG, PIK3R2, MAP2K2, PRKACG, FEN1, UQCRB, OPN5, STK11, DSEL, ITPA, SLC2A11, NFYB, FBXO4, ACTB, BCAN, NDEL1, INHBB, IFI27, DET1, RELA, PRKAB2, SLC25A4, DOCK1, TBP, RPLP1, DEFB130A, CALM1, GRAP2, GFRA2, PEX11A, SHC3, MCFD2, MAPK10, OR10A7, FYN, FANCM, PCYT1B, MC4R, CLDN1, DFFA, IL1R2, CXCR1, FZD3, HLA-DRA, H4C3

Column: mmc8.xlsx-Data_S7_Curated_geneset_list-Unnamed_75
Genes (182): RUVBL1, ITGA6, CACNG5, TIMP2, SPTBN2, FZD3, DPYSL2, RIPK2, TUBA1C, SDC1, EXOSC1, CENPH, PLA2G5, OR8K5, H2AZ2, SNU13, CD38, XPO1, RAD21, ARF1, IQGAP1, UQCRC1, ACOX1, FGD4, CXCR2, CEP41, GRID1, PLCB2, CALM2, RASGRF1, RNF220, INHBC, SLC15A1, CYCS, H4C8, H4C6, CDK1, RPLP2, KIR3DL1, SPTBN1, CLDN9, PIK3R2, SLC2A1, AGAP2, PDE8A, UBA52, POLR2D, PRKAG1, B3GNT9, MAN1A1, PRIM1, TBL1X, S1PR1, GPR17, MAP2K3, CLDN6, H2AC14, MAP3K7, SLC30A1, LAMC3, POLR1C, NUP54, PRKACA, ADAM17, SLC9A9, GPR4, SELENOI, MAP2K2, GNGT1, GSTA4, TAF4, PSMD3, NEU1, PSMB10, RPL26L1, RPN2, SPN, RPS29, CBL, GRIK3, VWF, KLC1, SEMA4F, RPL18, ACTN3, ATP6V0D1, CCR10, DSCAML1, VCL, CCNA2, GAD1, RPS6KA2, DVL1, MAPK9, ITGA10, EIF4H, CACYBP, EIF4A1, OR4K14, COX6B1, LPAR3, GSN, ASB12, TRAF6, PPP2CB, REL, TGFB1, NOD2, SRC, TGFB2, IRF5, ALB, HLA-F, RFT1, AP1S1, MC5R, IL13, CEP164, PSMF1, XCL1, H2AC4, NR0B1, OR13C4, RPL22, E2F4, NDUFS2, HSPA5, PIK3CA, GP1BA, PSMB4, ANOS1, PSME1, CASP9, IFI35, GNG5, PRPF6, TRIB3, MAGED1, RPL38, PSMD12, SNX9, KCNS2, GRB2, FASN, GPAT2, ABL2, AMY2B, H4C3, PRKCE, POLD4, CYP27B1, RFC4, CDC26, SLC27A1, EIF2S2, IL5, MAPK3, MAPK1, LSM2, PRKAR1A, PPP2CA, IKBKB, RAD9A, CTNNA3, CBLC, ADCY3, SDC2, F13A1, ATP5PF, ACTN1, ATP5ME, CDC42, PELI3, TCEA1, TSC1, PSMD5, PDGFRA, ST6GALNAC6, FGD3, RPS9, AGRN, SEH1L

Column: mmc8.xlsx-Data_S7_Curated_geneset_list-Unnamed_76
Genes (180): UBA6, GP1BB, SLC27A6, CACNG4, IVD, PLCB2, PCSK1, SPTBN2, NECTIN1, AP2S1, LPAR4, M6PR, KCNS3, PSME2, SRSF1, CYP51A1, CEP135, PSMD13, OCLN, ARF3, CCND2, GAD2, CXCL10, GRID2, PPP2CB, RASGRF2, DPYSL3, ATP5F1C, CACNA2D3, RPL39, IRF6, BAD, PRKACB, RPS2, H4C12, TAF4B, H2AC18, DHX16, POLR2E, RCOR1, KALRN, ABCD1, RPLP1, SLC2A2, MAPK11, GNG7, H4C8, RFC5, IL12RB2, PIK3CG, YBX1, P2RY11, CNTN6, RAD23B, VEGFA, ADCY2, PIK3R2, PSMD4, BUB1B, SP1, SLC15A2, MAPK13, MYL11, SRC, PRKAR1B, MKNK2, MAN2A1, EIF2AK3, CTSB, MAPRE1, GOT1, ST3GAL4, ACAT1, PDE9A, RHOA, SLC30A2, CALML6, CHMP5, COL11A2, RPL18A, RPS6KA3, GRIK4, CXCL5, B4GALT1, PRKCG, CDK2, PSMD7, CENPQ, RPS6KA5, LRP8, TJP1, RXFP2, EIF4A2, PLA2G4C, PLCB3, FGF12, HRAS, PSMB5, ZNF627, CALM3, NDUFS3, FPR1, PSMC1, RPL23A, RAB7A, CCNA1, ACD, RAD17, POLR2A, DFFB, MAP2K4, CD3G, RAF1, MYL9, SOCS6, PTK2, ELOC, PSMA8, ADAMTSL4, TGFB3, OR5T2, OR4L1, F13B, EIF3A, PIK3CB, ADCY4, CDT1, MAP2K6, UBE2A, JAM3, B4GALT6, TBL1X, GSTM1, SDC4, LCAT, ATP5PF, PHKG1, EXOSC9, H4C2, STAT1, OSMR, ITGAV, KIR3DL2, RPS10, MAPK1, LPAR1, YWHAB, NELL2, KIF11, IFIT2, H4C3, CRB3, KIF18A, MAP2K1, IRF3, TLL1, GAB2, PSMD6, XCR1, H2AC6, ACTN2, H2BC11, PLA2G12B, MAPK3, ADM2, TSC2, ECI2, RELA, TEAD1, CENPI, ARFGAP1, CRK, POLE4, GNGT2, TRAF2, BTK, OR13C3, PRIM2, UQCRC2, IRAK1

Column: mmc8.xlsx-Data_S7_Curated_geneset_list-Unnamed_77
Genes (171): GRAP2, ADCY1, BCR, SRSF2, MAPK3, CDC25B, H4C11, PCSK2, VTA1, TJP2, TYRP1, CAMK4, U2AF1, SRC, IFIT1, MAPK1, TEAD4, DYNC2H1, TAB3, SLC39A3, CCL4L2, OR4K14, HLA-E, MCHR1, GOSR2, RPL24, ORAI1, IKBKG, ANAPC11, PHOSPHO1, PRKAR2A, XRN1, DGAT1, EIF3B, AHCTF1, CROT, KNG1, CCNB1, SPHK2, RPS11, PPP1CC, SLC29A4, CEP57, PTEN, HMMR, RND1, UQCRFS1, PI4KA, RAD51, PSMC2, GNAQ, RFC2, H2AC20, ACTN3, ARSA, IL10, MAGOH, ACAT1, WNT10A, CYTL1, BSG, H2AC4, PSMD5, CCR1, TGFB1, BAD, RBX1, ARHGEF6, FADS1, CXCR4, S1PR3, TUBB1, CCR10, KIFC1, UBA52, RPL19, SMC1A, MAPKAPK2, IRF7, BMP7, CCNE2, CRLS1, NFATC2, GOT2, ARAP1, PSMD8, ZNF585A, GNG2, TFDP1, ITGA8, CSK, UBE2J2, CDC7, MAP2K2, SSRP1, FKRP, ITGA2, PIK3CA, OR8H1, GSTM4, ARSL, ARHGEF1, EIF4B, UBE2W, CDC27, ITGA10, NDUFV1, COX8A, NINL, MRC2, EBF1, HSP90AB1, INSL3, PDE1B, VAV3, TAF5, PLA2G12B, PVR, ATP5PO, GNG10, B4GALT5, RPL41, RPS27A, GUSB, H4C2, IL11RA, POLD4, KCNG2, GP5, TLL2, NUP88, H4C5, KCNK4, ADCY3, PTPN6, RPS3, IRS1, MAP2K7, PSME1, VEGFB, TLR1, SHC1, CD1B, UQCRHL, POLR2F, GRIK5, STAT3, NUP133, PPP2R1A, RPS6KB2, OR2T11, PDE11A, POLR2B, SLC30A3, MAP2K1, CUL1, FPR2, PSMB6, RPA1, MC1R, ITGB5, F11R, PIK3CD, CYCS, UTS2R, ELOB, YWHAZ, FCER1G, RRM1, SLC17A1, MAPK10

Column: mmc8.xlsx-Data_S7_Curated_geneset_list-Unnamed_78
Genes (166): FPR3, MAPK3, ISG20, HUWE1, LGMN, ARAP3, EIF3C, GNG11, H4C13, PSMC3, KERA, UBE2N, PCBP1, RRM2, PIK3AP1, OR13C8, EDEM1, INS, PDE5A, NDUFS4, EDN1, PPP2CA, RPS6KA6, PSMB7, TP53, TGFBR2, ALG1, UBB, MED11, RPS27A, LYN, RPS12, H4C2, TKFC, OR4L1, ITGB8, ATP6V1F, KIF22, H4C3, NOX1, CYC1, ZFP36, TSPO, KLC3, EGFR, FGF13, H2AC18, TLR2, POLR2C, CDC25C, ITGA1, CXCL11, KCNV1, KIF18A, NUF2, CDC45, TRAF2, GRIN1, SRC, ANPEP, NUP107, LAT, SUPT4H1, BRCA1, SNAP25, HLA-DRB1, POSTN, MAP2K1, SLC39A2, RPL26, PTPRC, CHMP3, CCR2, BAD, TRIB3, SLC25A6, RFC3, RPS3A, BTRC, CACNA1C, PRPF38A, TAF6, CHMP4B, ARSB, PPP1CC, NPBWR1, GSTM5, SLC34A1, RAD52, PPP1R1B, KCNK9, SEC24C, IFIT3, RPA2, TLE1, OR8K3, IFNA17, MAPK11, RPL36A, CALR, CTNNB1, MAPK8, BMP8B, PPP2R1B, ARSF, EXOSC4, ABCD2, WNT4, PVR, MBTPS2, H4C5, PRKAR2B, GPD2, PSMD9, RPL21, ITPR2, VEGFC, ACSL3, EIF4E, TEAD3, CLDN5, RPLP0, PSME2, ZNF584, IL12A, CD151, RB1, FZD1, GPC1, PDE1A, TPSAB1, SRSF3, NUDT9, MLNR, TEK, POLR2G, GP9, ITGA8, ARG1, TGM2, CNTN2, SLC39A7, STAT5A, MAPK13, ECI1, JMJD1C, CYCS, KISS1, CKAP5, UQCRH, NFATC1, ELOA, CDK1, SDC2, NSL1, AP3S2, CDS2, FBXW7, XCR1, PIK3CB, CASP8, EPHB1, CENPN, PEDS1-UBE2V1, ARHGEF2, GPR17

Column: mmc8.xlsx-Data_S7_Curated_geneset_list-Unnamed_79
Genes (171): PPP2CB, YWHAB, HLA-DMB, PSMD7, MAP2K1, TPR, SOS1, CBLC, CDH1, STX1A, CLDN19, MGAT1, WNT10A, RPS13, PTEN, HNRNPC, GRIN2A, EDEM1, ZFYVE9, JAML, CACNG4, CACNA1C, RAF1, MAP2K2, POLD1, CCND3, ITSN1, HABP2, MAFG, H2BC13, OR2T4, LPAR4, RPS28, REV3L, POLR2H, EGR2, DAGLB, CDK1, TLR3, PHKG2, CACNG5, MYL12B, H4C8, BUB3, EIF3D, E2F3, HERPUD1, GPI, STAT5B, NECTIN1, PSME4, ITPR3, DNAJB11, MCM8, FFAR1, PCBP2, RPL22, PYCARD, OPN3, SDC4, COX7A2L, UBA52, H4C13, ACSL4, NPBWR2, SYCP1, UBE2U, EDN2, DECR1, SUPT5H, TRIM36, CLDN1, RASGRP2, H4C14, CDK6, IRF9, H2AC20, S1PR5, PIK3R1, CANX, JAK1, PLPP3, ARG2, SKP2, RFC4, MLST8, HLA-DPA1, THBD, RAB11FIP2, POLR3D, GAB2, CCNB2, ARAF, TAF9, VWF, RPA3, MYH7, KNG1, NUP214, EPHA8, SRSF4, GSTP1, SDHA, COL14A1, SLC44A4, TTN, MAPKAPK3, PPP2R5A, COX7C, STS, PRKACG, GNGT1, SGSH, RPS4X, GPC1, FZD4, PELI2, FBXO5, GNG2, SKP1, RCC2, PPP2CA, CASP3, PDE2A, PRKAR1A, ARHGEF6, ST3GAL5, PSMD10, TRAF1, PCYT1B, GRB2, NDUFA12, POLR2D, KCNK10, RPLP0, NDUFS5, PPP1CB, LNPEP, NR2F6, GLA, IFNA1, PPP2R5D, CCR3, ARHGEF12, MAD1L1, GNG8, COX7B2, B3GAT2, PIK3C2A, TLE2, PSMB8, BCAR1, IL20, PRKCA, RPL27, SLC2A8, OR8J1, RB1, NECTIN2, PDGFA, BMAL1, UBE2B, CCND1, TXNRD1, SLC20A1, CRKL, EIF4EBP1, CD1C, PSMC4, IFNB1, CCR1

Column: mmc8.xlsx-Data_S7_Curated_geneset_list-Unnamed_80
Genes (162): TRAK1, RPA1, TAF10, COLGALT1, PSMC5, NDST4, TLR4, KRAS, ARSL, ANP32A, SRSF5, EIF4G1, ADCY2, TGFBR1, NDUFS6, GNG2, PRKCD, MC3R, CLTA, NOD1, INHBE, UBE2Q1, CACNG4, MRC1, PLCB2, H2BC15, IKBKG, SYNE2, PPP1CA, DCTN1, RPL30, PLA2G2A, CDH1, TUBG2, IFNA21, PRKACA, RAC2, ACTG1, PSMD11, EIF3F, GHRL, GPC6, E2F2, TSG101, ESR1, EZR, PIK3R2, FZD6, JAK2, SLC20A2, IYD, PDE3A, PRKCI, PSMF1, MGAT2, IFNA17, ACTB, GNGT2, SLC2A10, TRIB3, MAGED1, RPTOR, LIMK2, ME1, ATP10B, MLEC, POLR1B, CYP2S1, SGMS2, COX5A, POLR2E, RHOA, POLR2I, GXYLT1, PPP2R5B, FASLG, PPP2R1A, SLC40A1, PLEKHG2, HLA-DPB1, MAPK1, RPS24, TLE3, CDC25A, BMP5, CXCR3, SOS1, CD1D, OR8U3, CASP7, MAP3K14, TBK1, NPSR1, GNAS, CUL1, ATP6V0A2, PELI1, PSMA1, TATDN2, MYH6, TBL1XR1, CCR2, CALM1, LAMA1, EPHB3, AURKB, SCG3, RPS14, CDC40, GGA3, GRIN2B, PDGFB, RFC5, H4C14, PSMB9, RPS4Y1, TERF1, H4C8, MAPK3, PIK3CD, FGA, TBC1D8B, NT5C3A, MCHR1, COL5A3, PGS1, YES1, MAP2K7, CDC34, MAP2K2, PRKN, FGF23, IFNA2, RPS6KB2, IFNAR1, RPS27A, RILP, H4C2, OR52B6, EP300, SHC1, CCR4, NECTIN2, RPL23A, BAX, FFAR3, ACAP2, DDX5, STXBP1, NTSR2, EDN3, RFC2, GDA, PSMD8, TAF1, CTLA4, RPLP1, KIF2B, STAT6, KCNMB3, SDHA, MYLK2

Column: mmc8.xlsx-Data_S7_Curated_geneset_list-Unnamed_81
Genes (163): POLD2, UBE2D1, TCF7, CACNA1F, PRKAG1, EIF3G, KCNH5, PCF11, RHOA, PSMD9, SELL, CUL7, GCNT2, RPS15, TAF4, EPHB2, EDNRA, SEC24D, PSMB10, MAP2K7, HRAS, ATP1B4, LHB, SIGIRR, MC2R, PSMC6, SDHB, HLA-DRA, H4C5, PLEKHO2, ERBB2, HSP90B1, GNG12, UQCRB, PPP2R3B, NDUFS8, RPA2, MAP2K2, ARSF, LPIN2, FFAR2, KLHL9, SLC7A5, GYS1, LIMK1, SKP1, RPL24, GUSB, TGFBR1, TRIM37, BMP6, PRKCE, DCTN5, TSC2, PRKAR2A, RFC3, CALM2, PDE3B, TERF2, RAC1, ATP6V0A2, DHCR7, MYB, RPS9, NCBP1, VPS25, MAPK11, CD1E, ROCK2, ITGA6, HLA-DQA1, RPL27A, COL21A1, RIPK2, TAF11, TRIB3, STAT1, HS3ST6, GRIN2C, HK1, HGF, DPYS, MPDZ, YWHAB, CPEB1, CNTNAP1, OR3A1, PSMD6, ARHGEF11, H2BC12, SLC25A5, NUP205, KPNA1, NPW, PPP2R1B, PIAS2, SOS1, CASP3, GAB1, MED25, CCR5, HAS2, KHSRP, FGB, PDGFRA, VPS37C, SMC3, CYP26C1, PRKACB, HLA-DMA, KIF4B, TLE4, IFNAR2, CLTC, CDC25A, PSMD12, FSHB, PIK3CG, POLR2F, CLASP1, SMAD3, GRIA1, RPS5, BAD, FZD7, MLST8, SLC8B1, CCR3, PSMA2, PTTG1, CDC25B, ABCC8, CTSB, H2BC14, SMG8, SRSF6, EPS15L1, CCL3L3, H2BC13, PLG, ITGA10, IFNA6, MLNR, PPP2R5C, OR5M3, DHX8, RPA1, THBS3, MMUT, MGAT3, ESR2, TRAF3, CAB39L, CXCL6, RPLP2, PIK3CA, POLR2J, IFNA4, PLCB1, POLR2B, CFH, EIF5, SLC14A2

Column: mmc8.xlsx-Data_S7_Curated_geneset_list-Unnamed_82
Genes (159): PSMF1, CSNK1A1L, SRC, ACSM2B, SOS2, UQCRB, EIF3H, TNFSF13, EXOSC9, IFNA21, JAM3, CCNE1, PSMD10, HRG, UBA52, TICAM2, CACNA1S, DES, NFE2, RFC4, MAP2K6, SYNE1, CD1A, RAF1, PLA2G4A, RGMB, KAT2B, OR2AT4, H2BC15, DPYD, PPP2R2A, ESRRA, LRR1, BLOC1S4, VAMP2, TP53, TAF4B, GYG1, CCR4, PRKACG, PSMD1, IKBKG, ADCY1, CENPL, RPL10A, DNAL1, HSPA6, DHCR24, GRK5, GPR17, ACTN4, MAPK3, PSMA3, GRIN2D, HRAS, ASAH1, SRSF7, MC1R, PTDSS1, KIF2B, GABRR2, SLC7A5, PDE4B, SYK, SF3B6, PDIA3, COL25A1, SHC1, H4C13, RELA, GYS2, RAB22A, PRKCI, ARHGEF17, SLC35D1, RPS15A, RSL24D1, FSHR, MAPK1, CTSD, GALNT1, RPL26, POLR2G, CALM3, STAT3, CDC25C, CALML3, TGFB3, AKT1, EIF5A, UBA3, CDC6, IRS2, OR5M8, ST3GAL1, ATP6V0D1, NUMB, ACLY, GLS2, GFPT2, ARHGAP4, PSMD13, NCF2, POLE, SMAD4, CCR6, TRADD, HK2, MET, H3C7, PTEN, SDHC, PRKAR1B, PIK3CB, RPS6KA5, IFNA7, RPL28, MAT1A, EDNRB, PSMA1, MGAT5, LIN9, PLCB3, TAF12, POLR2K, SLC41A2, MAPKAP1, COL6A6, RPS2, MAD2L2, PRKACA, ZFYVE16, EFNA4, KCNQ5, TRAF6, NDUFV2, RSU1, SDC4, GRIA2, RPS6, ALDOA, IFNA5, FZD8, FFAR1, SERPINA5, PSMC1, RPA2, RPA3, PRKCG, FUCA1, TERT, KPNB1, PLCG1, MAP2K5, CXCL10, NCOA3, NECTIN1, PIK3R4, PPP2R5D
